Gene lists read by software from the paper's tables and supplementary files (Rummagene). Names were converted to human gene symbols, whatever the organism studied; row order is not kept.

Genes (7): GDF15, HGF, IL10, IL6, PECAM1, TNF, VEGFA
Column: jpm-13-00005.nxml--Abbreviation
Caption: endothelial growth factor (VEGF) is the most powerful stimulator of normal and pathological angiogenesis (**Table 1**)  Role of the main cytokines and growth factors in hepatocarcinogenesisVEGF◊Key role during the late phase of angiogenesis, responsible for development of newly established vascular structures.◊Their activity determines the stabilization of new vessels.Tie1, Tie2Ang1, Ang2, Ang3, Ang4HGFPECAM-1IL-6TGF-αTGF-βIL-10IL 16-IL-33, IL-17, IL-25GDF15TNF

Paper: PMC9865677
